Paper: PMC5454451
Source: Rummagene, which extracts columns of genes from supplementary tables. Genes are given as human symbols even where the study used another organism, and not in the table's order.

Column: emm201764a.nxml--Genes
Caption: five missense mutations in five genes (FKBP5, ACBD4, MYO7B, AKNA and CCL4L1) were identified (**Table 3**)  Five mutations detected by whole-exome sequencing in three patientsFKBP5ACBD4MYO7BAKNACCL4L1
Genes (7): CSF1, DCSTAMP, OPTN, SQSTM1, TNFRSF11A, TNFRSF11B, VCP

Column: emm201764a.nxml--Gene
Genes (5): ACBD4, AKNA, CCL4L1, FKBP5, MYO7B
